Paper: PMC6179206
Source: Rummagene, which extracts columns of genes from supplementary tables. Genes are given as human symbols even where the study used another organism, and not in the table's order.

Column: pone.0204228.s001.csv--Gene_symbol
Caption: 439 associated with weeks of gestation at sample collection, after adjusting for multiple testing (**S1 Table**)  CpG sites that change over pregnancy.(CSV)  Click here for additional data file
Genes (378): SMARCC1, FECH, UBE2H, MIMS2, PIM1, TUBB2A, STOM, HBD, MED25, PNPLA2, SLC25A39, NFATC3, VPS26B, NPL, RNF14, PADI4, DNAJB2, GP6, UBXN6, TERF2IP, MGAT5, B4GALT1, RNF123, ASCC2, MXI1, HBE1, PROS1, FCMR, VEGFB, SETX, RAB22A, GYG1, MBNL3, XPO7, PPP2R2A, AQP10, TGFBR2, FKBP2, MRPL40, TRIM10, P2RY13, RAD23A, GBP1, MKRN1, SLC1A5, TPD52L2, SSNA1, FCER1A, SEMA6B, UPP1, RNASE2, MCEMP1, HMBS, MS4A3, RNF10, HP, XK, TCF25, DEFA4, SLC22A4, GMIP, UBE2O, SUGP1, RANBP10, MAGED1, EIF2AK1, TRMT112, BBOF1, SORT1, EPB42, BSG, RIOK3, CNBP, HPS1, ERI1, DHRS9, TMEM63B, TBC1D10B, ABCG1, RALGDS, B4GALT5, IFIT1B, GUK1, AZU1, SLC4A1, CXXC5, UIMC1, CALM3, PREX1, PSTPIP2, FBXO6, SFTPD, FERMT3, RFTN1, CBX7, LYL1, STAT1, RNF213, PLOD2, TMEM158, KRT1, LGALSL, QRFPR, ISCA1, ELP6, TFF3, ABCA13, EZR, CHRNA5, SLC6A8, FNBP1, MBP, FAF1, LGALS3, BCL2L1, FIP1L1, KDELR1, ELANE, HNRNPDL, LRPAP1, GUCD1, ZNF544, HGD, TCF20, DAPK1, OR2W3, PTAFR, MPG, HDAC1, NINJ2, SASH1, DPM2, SRRM2, OR4K15, UROD, ALAS2, EMC3, MYL4, KAT6A, SLPI, MMP9, MYB, OLFM4, RHD, RPN2, ESYT1, ORM2, RBM38, R3HDM4, SELENBP1, ZNF33A, ADISSP, SPECC1L, SRRD, TACC2, RPS29, CEACAM8, HAGH, C6orf47, SLC22A31, MARCHF8, SLAMF6, ANKRD9, VAV1, PLEK2, DCAF12, RGL4, CCNDBP1, TANGO2, ARFGAP3, ITGB3, DPCD, ABCA1, CHST12, WBP2, ARL4A, BEX1, PYHIN1, GYPC, FAXDC2, PGLYRP1, PFDN6, EDF1, RNF11, CRIP1, LYPD3, SLC25A37, HMG20B, SESN3, CHTOP, RUNDC3A, LAMTOR1, SPRYD3, EIF1B, H1-0, PSMB7, BLVRB, FOXO3, MARCHF2, ANXA3, RRAGD, KLF1, CAMP, AFF3, HEMGN, HBG1, ITGA2B, GMPR, PIP4K2A, ZNF33B, ACSBG1, VCF1, TNS1, CISD2, SNTB1, SIAH2, CR1, TGM2, NCOA4, KLC1, CD99L2, ESAM, TESC, MYO1F, UBQLN1, S100P, EEF1D, RAB3IL1, GADD45A, ADARB1, TMOD1, SNCA, CD1C, PINK1, OLR1, E2F2, SACK1F, TCL1A, DCAF6, GP9, WDR70, TLCD4, GPX1, PARP1, CCR3, UBE2G2, IQSEC1, DERL2, DNAJA4, CEACAM1, BNIP3L, NFE2, SDF2L1, FBXO7, SNF8, PUM2, ANK1, CMTM3, IFI27, S100A12, BCL11A, PHAX, UBB, OSBP2, MAPK13, ANKRD22, TSPAN5, PCGF6, STRADB, PRDX2, MSRA, YBX3, MMP8, SRSF5, MPP1, SLC2A5, FOXO4, NAT10, DPAGT1, GFUS, RAB2B, PMM1, TPM1, CNPPD1, ODAD4, CD79A, CDC34, CYSTM1, TRAK2, CA1, DHX29, NFIX, HBG2, NSUN3, ARG1, GLRX5, ADIPOR1, PVRIG, PNP, DVL1, RNASE3, EVL, BPI, EWSR1, GYPB, LCN2, MAP4K1, YBX1, TACSTD2, RETN, AHSP, FGD3, PGAM4, LZTR1, RAB11FIP1, MPO, RFESD, COX7C, MSRB2, GCA, PTGR3, GYPE, CEACAM6, GRINA, MIIP, TPRA1, PRTN3, BPGM, COL17A1, EFCAB14, TRIM44, ILK, CD247, GAPDH, LUC7L2, EXTL3, CD74, FAR2, HBQ1, TMEM86B, ZNF573, FUT4, CEBPE, SMIM24, NPM1, ITGAX, CHI3L1, NDRG1, TRIM58, GPR183, KAT2B, S100A10, MAP3K7CL, RPIA, RPS2, MUC6, MAP2K3, IGF2BP2, TFDP1, CRISP3, SNRNP70, SNX3, PITHD1, ISG15, ALOX12, DMTN, DPYSL5, ORM1, LTF, CTSG, RPS28, HBM, YOD1, TCN1, TENT5C, TMCC2, HDGF, WDR45
